Source: Rummagene, which extracts columns of genes from supplementary tables. Genes are given as human symbols even where the study used another organism, and not in the table's order.

Genes (26): AURKB, BECN1, CAAP1, CAT, CNOT12, CSRNP3, DOCK5, EIF3A, ENC1, ENTPD5, FTMT, H4C5, IRS2, ITGB1BP1, JADE1, MARF1, MOB2, NHERF1, NRP1, PIEZO1, PLAA, PLPP7, RAB29, RMI1, TRADD, VAMP3
Column: bt-30-1-98-supple2.xlsx-GO_BP-Unnamed_1665

Genes (23): ACVRL1, ADIPOQ, ATAD5, CAMK2B, CAPN13, CBL, CD80, CEP295, GPR55, GRHL2, H4C13, HEPH, MGARP, NDST2, NR1D1, NR4A3, PEA15, RAPGEF2, RTN4IP1, SLC8B1, SNX4, SOCS2, WASF1
Column: bt-30-1-98-supple2.xlsx-GO_BP-Unnamed_1666

Genes (26): APOBEC3B, BAIAP3, C2CD2L, CBLB, CD27, CFLAR, CYP7B1, GPR157, H4C7, JADE1, MARCO, PAXBP1, PIAS1, PLAA, POFUT3, PTGES2, RIPK1, RUBCN, S1PR2, SACK1D, SEMA6D, SEMA7A, STN1, TMEM129, VAMP8, YBX3
Column: bt-30-1-98-supple2.xlsx-GO_BP-Unnamed_1667

Genes (26): ACVR2B, AP3D1, ATP5IF1, CAB39L, CALM1, CD74, CD86, CDC14B, CHST1, CLEC6A, CRADD, CSRNP3, ENTPD4, HDAC3, HYAL2, LINGO1, MINDY3, NTN1, PEA15, PTTG1, RAE1, SV2A, TRAPPC9, TRIM46, VAMP4, ZC3H12A
Column: bt-30-1-98-supple2.xlsx-GO_BP-Unnamed_1668

Genes (24): ALG2, ATOH8, ATP2C2, CD19, CD28, CDC14A, CHRNA6, CSRNP3, CYP7B1, H4C14, HRK, MARCO, NAA15, NCOR2, NR4A3, PEA15, PIF1, PROM1, SLK, SPSB4, TNK1, TP53INP1, TSSK3, ZDHHC12
Column: bt-30-1-98-supple2.xlsx-GO_BP-Unnamed_1669

Genes (25): ADAMTS20, ATAD1, CCK, CCNL2, CDK10, CHMP4C, FERMT3, FOXQ1, GDA, HYAL2, IFT74, KLF4, MAP4K4, MEDAG, MUC16, NR4A3, NTN1, OXSR1, PHACTR2, PTGES2, TNFSF14, TRADD, UNK, WASL, ZNF703
Column: bt-30-1-98-supple2.xlsx-GO_BP-Unnamed_1670

Genes (23): ABCG1, APLN, CAMK2D, CD81, CEP290, CHST2, FYRD1, GFM1, GTF3C4, H2AB3, HAND2, HPS4, LRRC8E, NR4A3, SNX4, THOC5, TNFSF12, TP53INP1, UBASH3B, UBE2L6, URI1, WDR1, ZC3H12A
Column: bt-30-1-98-supple2.xlsx-GO_BP-Unnamed_1671

Genes (25): ATXN3L, CD34, EED, ENC1, FUZ, GBF1, GRWD1, LHX3, MADD, MAPKAPK5, MVB12B, NAA15, NCR2, NUAK2, PER2, PLCH2, PTGES2, RAB2B, RASSF2, SLC23A2, SNX3, TAOK2, TNFRSF8, TNFSF10, ZC3H12A
Column: bt-30-1-98-supple2.xlsx-GO_BP-Unnamed_1672

Genes (24): ADAM9, ARRDC1, ATG13, ATG4C, CAMK2G, CAV2, CD33, CFAP43, CTC1, DEGS1, ELL3, IFITM1, LPIN2, MAP4K4, MYOM1, NAA15, NCR1, RIPK1, ROCK2, SEC16B, SLC23A1, TBCK, TMEM120A, VNN1
Column: bt-30-1-98-supple2.xlsx-GO_BP-Unnamed_1673

Genes (26): ADAM9, ADAMTSL1, CDA, CDK5RAP3, DENR, EIF2AK3, GCM1, HAND2, HKDC1, IFT74, KCTD10, LHX3, LTV1, MYOCD, NR1H4, ONECUT2, PPIP5K1, RIPK1, RIPK2, RNF34, RUVBL1, SPHK1, SPRY4, STBD1, TNFSF14, TNFSF8
Column: bt-30-1-98-supple2.xlsx-GO_BP-Unnamed_1674

Genes (26): ACTN3, ADAM9, AIM2, ARHGAP18, ARHGEF6, CCS, CD74, CDK13, CUBN, DAZAP2, DBF4B, DYNC2I2, EIF2A, FADD, GDF5, HSD3B7, KMO, LGALS12, LHX3, MAPK8IP1, MLLT10, SCARB1, SOCS6, SYTL1, TNFRSF14, TNFSF10
Column: bt-30-1-98-supple2.xlsx-GO_BP-Unnamed_1675

Genes (25): ADAM9, ADAMTS1, ADIPOQ, AJUBA, AXIN1, CDA, CEP290, CPNE1, CUBN, ELL3, HAND2, IMMP2L, LY86, MMP20, NCOA4, RHOT2, RIPK2, SFI1, SHANK3, SLC12A6, SLC25A27, SSNA1, TNFRSF14, TNFRSF18, YARS1
Column: bt-30-1-98-supple2.xlsx-GO_BP-Unnamed_1676

Genes (26): ANKRD27, AXIN2, BAG4, CAMK1, CCNB1, CD34, CDK5RAP3, HAP1, IL27RA, KCNE2, KLF4, LHX3, MAGED1, MKNK1, PDGFD, PLAA, PNPLA3, RAB11A, RANBP3, RB1CC1, RGS9, RIPK2, RUNX3, SNX17, TET1, TNFRSF18
Column: bt-30-1-98-supple2.xlsx-GO_BP-Unnamed_1677

Genes (25): ADAMTS1, ATG5, BCL10, BRAP, CDK1, COPS2, CPEB4, ELL3, EPC1, FADD, FOSL1, FTMT, IP6K1, KHSRP, LAMTOR3, NRG2, PPFIA1, RIPK2, SCO2, SLC45A3, SYT8, THEMIS2, TNFRSF11A, TNKS2, ULK1
Column: bt-30-1-98-supple2.xlsx-GO_BP-Unnamed_1678

Genes (24): CASP8, CD36, CD38, CDC7, CDK5RAP3, CSRP3, CXCL14, DNAJC5, DYNLL1, EPM2AIP1, LMO4, MAPK8IP1, NAPA, PEX3, PHOX2B, RIOK3, SLC25A12, SRCIN1, SYAP1, SYS1, TNFRSF10B, TRIP12, ZEB2, ZKSCAN3
Column: bt-30-1-98-supple2.xlsx-GO_BP-Unnamed_1679

Genes (25): AP3D1, ARHGAP29, ARL6, BCAR1, BRSK2, CALM2, CD36, CNTNAP1, COL18A1, DOCK7, EEF1E1, FZD1, MLLT10, MVB12A, PLPP1, PPP1R26, PSMD6, RASSF7, RGS9, SCEL, STX8, TNFRSF10A, TNFRSF11A, TNKS, WNT10A
Column: bt-30-1-98-supple2.xlsx-GO_BP-Unnamed_1680

Genes (25): ALX1, ARHGAP12, BECN1, CCNK, CDC42BPB, FOSL1, FZD4, IFT20, KCNAB2, KNDC1, MAGI2, MPIG6B, NCOA4, OSBPL2, PABPC1L, PCBD2, PLPP2, PSMF1, PTGES, RPL23, SLC25A27, TNFRSF10A, TNFRSF10B, TNFRSF11A, WNT3A
Column: bt-30-1-98-supple2.xlsx-GO_BP-Unnamed_1681

Genes (25): ACTN2, ACTN4, CD40, CUL5, DDO, DIXDC1, FGF18, FGF23, FZD7, IL18R1, LPGAT1, MAGED1, MCFD2, PEA15, PJA2, PLPP3, PTGES, RPF2, SKIC8, TET1, TNFRSF10A, TNFRSF8, TP53I11, TRIM15, UBE4A
Column: bt-30-1-98-supple2.xlsx-GO_BP-Unnamed_1682

Genes (24): AP3B1, CDC23, CSRP3, EIF4EBP3, EPC1, FGF18, FZD8, GALR2, GDF15, GSTO1, IQGAP1, KALRN, KIF20B, LONP1, LRRC8C, NDFIP1, NR1D1, PRR7, SHANK3, SMG7, SPAG9, TRIM24, WNT5B, XYLB
Column: bt-30-1-98-supple2.xlsx-GO_BP-Unnamed_1683

Genes (24): ACVR1, AIM2, CALR, CAMK1, CD38, CD40, CLOCK, COL18A1, EIF3A, FBXO44, FGF17, FOSL1, GFPT2, IER2, IL18R1, NRP1, NUAK1, PLVAP, PNPT1, RPL14, SPX, SSH2, TRAF7, ZKSCAN3
Column: bt-30-1-98-supple2.xlsx-GO_BP-Unnamed_1684

Genes (25): AIP, AKNA, CALM3, CASP3, CD40, CD44, CD84, CRYZL1, EED, EEF1E1, EIF3B, FGF16, FGF18, GPRASP3, HAP1, KIF20B, MAP4K4, MICALL1, PABPC1L, SCIN, SLC7A5, SLF1, SYNGAP1, TADA2B, TELO2
Column: bt-30-1-98-supple2.xlsx-GO_BP-Unnamed_1685

Genes (25): ACP4, AGPS, APOBEC3B, CALR, CAMK2A, CCM2, CD40LG, CD47, CDC6, CFLAR, EIF2AK3, EIF3C, FGF17, FXR1, GBF1, HDAC3, IQGAP1, PBX4, PHLDB2, SCRT2, SGIP1, SKIC8, SLC23A2, TIMM29, VPS4B
Column: bt-30-1-98-supple2.xlsx-GO_BP-Unnamed_1686

Genes (25): ANKRD13A, ARHGEF6, BAG5, BHLHE40, CD40LG, CD47, CD48, EIF3D, FGF16, FGF23, GPR68, HDAC3, HMGA2, KIF14, NKD2, NRP1, PARP9, RIPK1, RND2, SEMA5A, SLC23A1, SLC25A33, SYT7, TNKS2, ZFYVE9
Column: bt-30-1-98-supple2.xlsx-GO_BP-Unnamed_1687

Genes (25): ACTN4, ASXL3, BAG4, CCK, CD276, CD44, CDC25A, CELSR1, CRADD, DCLK3, DCSTAMP, EIF3F, FGF19, IQGAP1, KSR1, PIAS1, PLAA, RASAL2, SESN2, SOCS2, SPAG9, TCL1B, TRIM11, UQCC2, USP6
Column: bt-30-1-98-supple2.xlsx-GO_BP-Unnamed_1688

Genes (25): AP3B1, AP5B1, BAG3, CAV1, CCK, CD27, CD47, CDC25B, CDK5R1, CFLAR, CLPTM1L, CSRP3, DUOXA1, EIF3G, HAND2, KMT2D, NDEL1, NR1H4, NRP1, PHF14, PPM1F, RAB11A, RPS6KL1, TMX1, VMA22
Column: bt-30-1-98-supple2.xlsx-GO_BP-Unnamed_1689

Genes (24): ACTR8, AKAP6, CALR, CAMK2B, CCKAR, CCNK, CD48, CD58, EIF3H, FOSL1, HDAC3, IL33, KAT2B, KDM7A, OXSR1, RAPGEF2, SCARF1, SCIN, SEC22C, SOAT2, SYNGAP1, TP53I3, TRPT1, TXNDC5
Column: bt-30-1-98-supple2.xlsx-GO_BP-Unnamed_1690

Genes (24): AKNA, APLN, ATP5IF1, BCAR1, BLZF1, CAMK2D, CAV3, CD63, CDC25C, CDK5R1, CDKL1, CFLAR, DERL3, EIF3I, INHBE, ISG15, KSR1, NIFK, ROCK2, SART1, SETD7, ST18, TCL1A, TRIM8
Column: bt-30-1-98-supple2.xlsx-GO_BP-Unnamed_1691

Genes (23): ACVR1B, BANF1, CAMK2A, CASQ1, CD36, CD74, CPA5, EIF3J, FXR1, GDF3, HDAC3, IKBKE, KAT2B, MVP, PBX4, PDCD5, PER2, PRPF18, RIOK1, RUNX2, SACK1D, SDC3, SFXN3
Column: bt-30-1-98-supple2.xlsx-GO_BP-Unnamed_1692

Genes (24): APLN, ARHGEF7, BABAM2, CBFA2T2, CD58, CD81, DOCK8, EIF4G3, FGF19, FGF23, HTRA3, IQGAP1, ITCH, KSR1, NCK2, RAPGEF2, SCARB1, SGPP1, SLC25A28, SPHK1, SYNGR1, THOC5, TNFSF11, YEATS4
Column: bt-30-1-98-supple2.xlsx-GO_BP-Unnamed_1693

Genes (24): AKAP5, ARHGEF7, ASXL3, CASQ2, CAV1, CD2, CD40, CD74, CDK5R1, CSRNP2, GALNT4, HDAC3, HDAC4, HGS, HMGA2, KLF7, MADCAM1, MKKS, ROPN1L, SOCS5, SQSTM1, TMPRSS11D, TNFSF15, ZPR1
Column: bt-30-1-98-supple2.xlsx-GO_BP-Unnamed_1694

Genes (24): ADAMTS12, ALX1, B4GALT4, CAPN3, CAV3, CCNA2, CD40LG, CD68, CUL4B, ECEL1, IER3, KAT2B, KMT2D, MAGED1, MTMR2, MTSS1, NEMF, PKDCC, PPP4R1, RUNX1, SEMA3E, SNX25, SPHK1, TXNDC5
Column: bt-30-1-98-supple2.xlsx-GO_BP-Unnamed_1695

Genes (23): AIM2, ANKRD13C, ARHGEF7, ARPC5L, B4GALT3, CACNA1I, CALR, CCNA1, CD44, CDK1, CDK5R1, DGKI, DOCK4, H3-4, HASPIN, KDM7A, LRRC14, NEURL1, RUNX1T1, SPIRE2, SQSTM1, STXBP5L, USO1
Column: bt-30-1-98-supple2.xlsx-GO_BP-Unnamed_1696

Genes (23): B4GALT2, BUD31, CACNA1H, CCNB1, CDK13, CUL4A, DPF3, EIF2AK3, GAB2, GDF15, H4C9, HDAC9, ITM2C, PER2, PUM1, RSAD2, SETD7, SLIRP, STK40, SYT12, TP63, TRAF4, VNN1
Column: bt-30-1-98-supple2.xlsx-GO_BP-Unnamed_1697

Genes (23): B3GALT4, BCL10, CACNA1G, CAMK2D, CAMK4, CD74, CDC123, CPNE1, CUL3, EIF2A, FNIP1, FXR1, GMFG, MAGI2, MKKS, PICALM, PLXNA4, ROCK2, SKAP1, SPHK1, TCAF1, TP63, YTHDC1
Column: bt-30-1-98-supple2.xlsx-GO_BP-Unnamed_1698

Genes (23): ACOX2, B3GALNT1, BCL10, BSN, CCNC, CD3E, CHMP7, CLOCK, DOCK8, HDAC9, HOPX, NAPSA, NUAK1, PPM1F, RUNX3, SLK, SPHK1, SQSTM1, SSNA1, TAF15, TSSK1B, USP9X, YEATS4
Column: bt-30-1-98-supple2.xlsx-GO_BP-Unnamed_1699

Genes (23): ACOX3, ACTN3, AP4M1, B3GALT2, CCND2, CD40, CD81, CDC16, CDC6, CUL1, DCHS1, EPX, HMGA2, KDM4A, MBD2, NLRP12, NUAK2, PLA2G6, PSMF1, PTCH2, RAB29, RCC1L, TBKBP1
Column: bt-30-1-98-supple2.xlsx-GO_BP-Unnamed_1700

Genes (23): ACY1, ALX1, ARHGEF2, B3GALT1, BAIAP3, BAP1, CD40LG, CDC20, CDK5R2, CHRD, CPNE1, CSRNP2, DYSF, HDAC4, IL33R, LAMTOR3, PARD6B, RAB29, RAPGEF2, RIPOR2, SHARPIN, TSSK6, ZPR1
Column: bt-30-1-98-supple2.xlsx-GO_BP-Unnamed_1701

Genes (23): ACTN4, ADAMTS4, ADGRE5, ARNT2, BCL10, CCND3, CDK5R2, DPF1, FZD4, FZD9, GPAA1, HDAC4, LBH, MAP3K13, NAE1, NCOA1, NUMB, OBSCN, RASSF9, SKAP2, ST18, TEAD2, VPS9D1
Column: bt-30-1-98-supple2.xlsx-GO_BP-Unnamed_1702

Genes (23): ADAMTS3, BTRC, CARTPT, CBFB, CBS, CCNA2, CD151, CHRNA6, DPF3, DTNBP1, DYNLL1, ELL, ELOVL3, EPPK1, GDF5, HERPUD1, MATR3, RNF10, TTBK1, WASF1, WNT3A, ZNF804A, ZW10
Column: bt-30-1-98-supple2.xlsx-GO_BP-Unnamed_1703

Genes (23): ADAMTS2, ARHGAP11B, ARHGEF2, BAIAP3, CAMK4, CAPN2, CCNA1, CCNE1, CD74, CDS2, COG7, KIRREL2, MED25, MFN2, NUMB, RIN1, SCRT1, SH3BGRL3, SMARCA5, SPATA2, SPOCK2, TNKS, WASL
Column: bt-30-1-98-supple2.xlsx-GO_BP-Unnamed_1704

Genes (22): ADAMTS1, CCNB1, CDK1, DCLK1, DDX21, DPF1, FGD3, H4C1, KBTBD7, KIF14, PABPC4, PLVAP, RBM10, RPS6KA4, SLK, SOCS1, SPMIP6, TAF15, TRAF4, TRIM14, VAMP8, WNT3A
Column: bt-30-1-98-supple2.xlsx-GO_BP-Unnamed_1705

Genes (22): ACVR2A, CAPN3, CASP3, CAT, CCNF, CDC25B, HDAC4, HPS4, IFT70A, NCOA3, PDE5A, PMPCB, PSMD6, STX16, SUCLA2, TCL1B, TDRD3, TEX101, TIMELESS, TRIM15, ULK1, ZEB2
Column: bt-30-1-98-supple2.xlsx-GO_BP-Unnamed_1706

Genes (22): BCAR3, CAST, CCNC, CD4, DLEC1, DPM1, ELMO1, GUCA1C, H4C4, KCNK17, KRT36, LIMD1, LNX1, NPEPPS, NRIP1, RASSF2, RCC1L, STX11, TEKT1, TNFSF18, TRIL, VAPB
Column: bt-30-1-98-supple2.xlsx-GO_BP-Unnamed_1707

Genes (22): ACVR1, AXIN1, BCLAF1, CSRNP2, DPM2, FGF19, H4C6, KIAA0319, LRRFIP1, PARP9, PHOX2B, PJA2, PPP1R1B, PSRC1, RBM10, RGS6, RHOT2, SEC16B, SNX3, STX10, VAPA, VPS4B
Column: bt-30-1-98-supple2.xlsx-GO_BP-Unnamed_1708

Genes (22): ARHGEF10, BECN1, CAPN3, CCND2, CCNG1, CD99L2, DELE1, FGFBP1, FZD9, H4C12, HAP1, KYAT1, LBH, LRIG2, MPV17L2, MTDH, NOLC1, NR1H4, POMK, RIPK1, TMEM59, TRIM15
Column: bt-30-1-98-supple2.xlsx-GO_BP-Unnamed_1709

Genes (21): ARID1A, BAG5, CASP1, CBLB, CBR4, CD6, CDK5R2, CDT1, F2RL3, GMPS, H4C11, JAM3, KALRN, LACRT, MAGI2, MEX3B, NR1D2, RAB11B, RB1CC1, SH3PXD2A, TNFSF14
Column: bt-30-1-98-supple2.xlsx-GO_BP-Unnamed_1710

Genes (21): ALKBH1, APH1B, BAG2, BTRC, C19orf12, CCNG2, DLG5, ELL, FERMT3, GEMIN2, HAP1, LACRT, MIDN, PICALM, PPM1F, RHOBTB1, SPATA2, SRSF9, TMEM129, TNFSF9, TRAF7
Column: bt-30-1-98-supple2.xlsx-GO_BP-Unnamed_1711

Genes (20): ARHGEF11, AXIN1, CAMKK1, CASP2, CCND3, CCNH, DEPDC5, F2RL3, FRMD7, GORAB, H4C3, HAP1, HYAL2, LDB1, MED25, NR1D1, RAB11A, ROPN1L, STRADA, TIGD5
Column: bt-30-1-98-supple2.xlsx-GO_BP-Unnamed_1712

Genes (20): AJUBA, ARHGEF17, AXIN2, CHMP4C, CLOCK, DPF1, H4C8, LACRT, MAP3K14, MBTPS1, MIXL1, NOG, PER2, RAPGEF2, RASSF5, RIPK2, SRGAP3, STK24, SYT8, WASL
Column: bt-30-1-98-supple2.xlsx-GO_BP-Unnamed_1713

Genes (20): BABAM2, BICDL1, CDK1, DISP1, EOMES, F2RL3, FADD, FRMD7, GBF1, H4C2, IQSEC1, NCOA3, NUMBL, PIP5K1A, RSPH1, SOCS3, SOX7, ST18, ST3GAL5, WDR83
Column: bt-30-1-98-supple2.xlsx-GO_BP-Unnamed_1714

Genes (21): BCL2L12, CACNA2D2, CCNT1, CDC123, COX14, FCAMR, FZD1, GPAA1, HERPUD1, HIP1R, KIF14, LACRT, LMLN, MAP3K14, MELK, NRIP1, PREPL, SESN2, TIMM50, TNFRSF18, VPS25
Column: bt-30-1-98-supple2.xlsx-GO_BP-Unnamed_1715

Genes (20): AREL1, CAPN2, CASP3, CCNE1, CD44, ELP1, FZD4, H4C5, IL36R, ITGB1BP1, KCNH7, OXSR1, PDLIM7, PLA2G6, RAB11A, SEMA5A, SPAG9, SPHK1, USP6NL, ZBED3
Column: bt-30-1-98-supple2.xlsx-GO_BP-Unnamed_1716

Genes (19): AKT1S1, BMF, C19orf12, CAPN3, CCNF, CD74, CLIC3, COPB2, FGF18, FZD7, H4C13, HAT1, MAPKAPK2, NAPG, PLA2G10, RNF14, SGPL1, WDR1, ZNF622
Column: bt-30-1-98-supple2.xlsx-GO_BP-Unnamed_1717

Genes (19): ARID1A, ARNT2, BRSK2, CASP4, CCNT2, EIF2B4, FGF19, FZD8, IQGAP1, ITGB1BP1, NAPA, NOS1AP, RASAL1, REEP6, RNF7, SAPCD2, SLC4A9, SOX14, SPAG9
Column: bt-30-1-98-supple2.xlsx-GO_BP-Unnamed_1718

Genes (20): ACTN2, ARID5B, BCL2L12, CDKL2, DOCK4, EIF2B3, FGFBP1, GPR37L1, GPRC5A, H2BC12, H4C14, HIP1R, INHBE, KLK4, MFN2, NCK2, NRP1, PICALM, SRSF11, ZNF622
Column: bt-30-1-98-supple2.xlsx-GO_BP-Unnamed_1719

Genes (21): ACVR1, AIP, ARHGAP32, AXIN1, CD14, CDH1, CLCA2, DGKD, EIF2B2, ITCH, JAM3, KIF14, LIN7A, MAP3K6, MCU, POMK, PROK1, SH2D2A, SYNGAP1, TRIP11, ZMIZ2
Column: bt-30-1-98-supple2.xlsx-GO_BP-Unnamed_1720

Genes (20): ACAP1, ACVR2B, CCNG1, CDC7, DIRAS3, DRC9, DYRK3, EIF2B5, IQGAP1, ISG15, MCU, MVB12A, PARP9, SLC4A11, SOCS2, STARD13, SYT7, TFAP2D, TNFSF15, TUBGCP6
Column: bt-30-1-98-supple2.xlsx-GO_BP-Unnamed_1721

Genes (19): BRSK1, CASP5, CCNG2, CD83, CDC34, CFLAR, DRC7, EIF2S2, EOMES, FNIP1, LMO4, LRSAM1, MAP3K6, NRP1, PLA2G6, PYGO2, SESN2, TCAF1, VAMP3
Column: bt-30-1-98-supple2.xlsx-GO_BP-Unnamed_1722

Genes (20): BCL10, CLDN10, CREB3L1, DYRK2, FZD1, KLF4, NME5, NR1H4, PKMYT1, PLA2G10, PPM1F, PROM1, RIOK1, SLK, SNAP29, STK24, SYNGAP1, SYT7, TMEM250, TSPYL5
Column: bt-30-1-98-supple2.xlsx-GO_BP-Unnamed_1723

Genes (20): ACVR1B, ADGRV1, B4GALT5, CASP8AP2, CCNH, CD81, CDCA7, FZD4, HDAC3, IL33, KAT2B, KYNU, MAP3K21, MIEN1, SCIN, SOCS5, TAOK2, TFAP2D, UNC119, USP10
Column: bt-30-1-98-supple2.xlsx-GO_BP-Unnamed_1724

Genes (18): ACVR1B, ANKRD13A, BRSK2, CASP6, CDK5R1, CUL3, DRC2, FZD7, GAL3ST3, RBM4B, RECK, RGN, RIPOR2, RPL23, SLIT2, TXNDC2, UNC119, USP8
Column: bt-30-1-98-supple2.xlsx-GO_BP-Unnamed_1725

Genes (19): ARHGEF1, CDK5R1, CNOT9, CPNE6, CUL1, FZD8, LDB1, LRRC8C, MIXL1, NCK2, PIAS1, PLOD3, RGN, RNF8, STARD8, STK40, TBCK, UBE3C, USP6
Column: bt-30-1-98-supple2.xlsx-GO_BP-Unnamed_1726

Genes (19): ATP13A4, BCL2L12, CASR, DPH6, EDEM1, EIF2A, HDAC4, HGS, KLHL13, MEGF10, MYOCD, NMI, PDCD5, PER2, RAB33A, RGN, SQSTM1, TCAP, TM2D1
Column: bt-30-1-98-supple2.xlsx-GO_BP-Unnamed_1727

Genes (19): ARHGEF7, CUL3, DERL3, DTNBP1, ESPL1, EXO1, HS6ST2, KL, MTA1, NEURL1, PLA2G6, PRPF18, RAB28, RASSF2, SGIP1, TP53I13, ZGPAT, ZMIZ2, ZPR1
Column: bt-30-1-98-supple2.xlsx-GO_BP-Unnamed_1728

Genes (18): ADIPOQ, ATG13, CAPZA3, CCDC3, CD3E, DENR, IFI27L2, JAGN1, KCNQ4, LATS1, MCM3AP, PCBD2, RSAD2, ST18, TICRR, TMEM79, TTBK1, VNN1
Column: bt-30-1-98-supple2.xlsx-GO_BP-Unnamed_1729

Genes (18): AFAP1L2, AP1S2, CADPS2, CAV1, CD3E, CNOT9, CPNE1, DEPDC7, FOXN1, HERPUD1, KREMEN1, MCFD2, PARP9, PLAA, TBC1D5, TMEM175, UBA3, WDR75
Column: bt-30-1-98-supple2.xlsx-GO_BP-Unnamed_1730

Genes (19): AP1G2, BOD1, CASP7, CASR, CAV2, CCNT1, CD2, DAZAP2, DGKI, ECE2, IL38, NRXN1, PHOX2B, RAB9A, RASL10B, RPL14, SESN2, UTP15, VMA22
Column: bt-30-1-98-supple2.xlsx-GO_BP-Unnamed_1731

Genes (19): ADAMTSL2, AP1M1, CAV3, CCNB2, DGKI, GADD45GIP1, GIT2, HVCN1, KAT8, KNSTRN, LIPG, NHERF1, NLRP12, OBSCN, PARD6B, PSRC1, RAB29, SESTD1, TFAP2D
Column: bt-30-1-98-supple2.xlsx-GO_BP-Unnamed_1732

Genes (19): ADIPOQ, AP3D1, ARHGAP11A, CCNE2, CD27, CDC42BPA, GADD45GIP1, HERC2, KIRREL3, MIXL1, MYADM, NFS1, NLRC5, NLRP12, PDCD5, SART3, SOAT2, SRPX, TNFSF11
Column: bt-30-1-98-supple2.xlsx-GO_BP-Unnamed_1733

Genes (19): ARHGEF11, CASQ1, CCNT2, CLEC6A, EIF2A, H3C7, HGS, IL38, KIF3B, MAP3K13, PAPSS2, PLEKHN1, POLR1B, RAB29, RUVBL1, SEMA7A, SYNGR3, SYT12, USP34
Column: bt-30-1-98-supple2.xlsx-GO_BP-Unnamed_1734

Genes (19): ADTRP, AP3D1, ARHGEF2, CARD11, CCP110, CD101, CHD6, HGS, MAP3K13, MYPN, NEURL1, PAPSS1, PLA2G6, PRC1, RGP1, USO1, UXT, WNT3A, ZFYVE9
Column: bt-30-1-98-supple2.xlsx-GO_BP-Unnamed_1735

Genes (19): BMERB1, CASP8, CD3E, CDK1, DIRAS3, DYRK3, FOXP2, HAVCR2, MARVELD3, OTOF, PCBD2, PKDCC, PPP1R9B, PSMG1, RNF144A, SETD3, SLC24A1, WASL, ZNF598
Column: bt-30-1-98-supple2.xlsx-GO_BP-Unnamed_1736

Genes (19): ACVRL1, ANGEL2, COG1, DDX21, EIF1AY, FBH1, L3MBTL3, NLRP12, PGLYRP1, POFUT3, RHBDD1, RSAD2, SPCS2, TP63, TRIM14, TTC5, USP42, WDR75, WNT3A
Column: bt-30-1-98-supple2.xlsx-GO_BP-Unnamed_1737

Genes (19): ACVR2A, CD28, CDC42BPA, DDX21, EVA1A, HPS4, IST1, LIMD1, MAP4K3, MED10, MYADM, PIGQ, PKMYT1, RASL10B, SKAP1, SLX4, TGFBRAP1, UTP15, ZEB2
Column: bt-30-1-98-supple2.xlsx-GO_BP-Unnamed_1738

Genes (18): ATP5IF1, CASP9, CASQ2, CCNE1, CD4, CERS5, DGKI, EIF3A, EPM2AIP1, IL17RC, KALRN, KAT8, LRRC4B, MAP3K13, POLDIP3, PPP1R15B, TOMM20, UNC119
Column: bt-30-1-98-supple2.xlsx-GO_BP-Unnamed_1739

Genes (18): ACVR1, ARHGEF2, ARID5B, BMP15, CD80, EIF3B, FIZ1, ING5, JPH4, MAGI2, NLRP12, NMI, POM121L2, SCRN1, SEC16B, SEMA7A, TMEM117, USP2
Column: bt-30-1-98-supple2.xlsx-GO_BP-Unnamed_1740

Genes (19): ACVR1B, ADTRP, AURKB, CD86, DYNC2I2, EIF3C, GGTLC2, HAP1, JAGN1, LGI1, MARVELD3, NLRC5, PEX16, PPM1D, SPOCK2, SYT12, TBC1D4, TRAF7, UQCC2
Column: bt-30-1-98-supple2.xlsx-GO_BP-Unnamed_1741

Genes (18): ARRDC4, CHD6, CNOT9, EIF3D, IL33R, MASTL, MTDH, NTN1, PHLDB2, POMGNT2, PYM1, RHBDD1, RNF40, SAPCD2, SYTL3, TELO2, USP8, ZC3H8
Column: bt-30-1-98-supple2.xlsx-GO_BP-Unnamed_1742

Genes (18): ACVR2A, ARHGEF39, CDC6, CUL1, DELE1, DERL3, EIF3F, FRMD7, HAP1, LATS1, NDUFAF2, NR0B2, SETD3, SYTL4, TCHP, TNFRSF8, UBASH3B, VAPA
Column: bt-30-1-98-supple2.xlsx-GO_BP-Unnamed_1743

Genes (19): AJUBA, ATG12, ATOH8, CD4, DLG5, EIF3G, FOXN1, GSTO1, KCNAB3, KEAP1, LACRT, MED10, MTA2, NOA1, SOCS3, SRGAP3, SYTL5, TMEM67, ZBED3
Column: bt-30-1-98-supple2.xlsx-GO_BP-Unnamed_1744

Genes (19): AIM2, AJUBA, BRSK2, CCNQ, CD4, CNOT9, CUL7, DLG5, EIF3H, GORAB, MT4, NEMF, NTN1, PIK3R3, POLDIP3, SGSM2, STK24, SYS1, UTF1
Column: bt-30-1-98-supple2.xlsx-GO_BP-Unnamed_1745

Genes (19): BMP15, BRSK2, CDC20, CRLF1, EIF3I, FRMD5, HOMER3, IKBKG, ING5, MAP4K4, MFHAS1, NEURL1, NOLC1, PCGF5, SEMA5A, SLC12A8, SMC3, SPATA2, ZDHHC16
Column: bt-30-1-98-supple2.xlsx-GO_BP-Unnamed_1746

Genes (19): AIMP1, BOD1, CASR, CDK1, EIF2AK3, EIF3J, ELOF1, ELP1, EXOC3L2, ING5, LRAT, MAPKAPK2, MTRFR, PICK1, PIK3R3, RABGAP1L, SPAG9, STRADA, UQCC2
Column: bt-30-1-98-supple2.xlsx-GO_BP-Unnamed_1747

Genes (19): AKAP6, ARHGAP44, CCNB2, CD3E, DUOXA1, ELP1, GPR174, HAND2, IFT20, LRIG2, MFHAS1, MIEN1, NCK2, PPIL4, PYM1, RAB11B, SPSB4, TIFA, VAMP4
Column: bt-30-1-98-supple2.xlsx-GO_BP-Unnamed_1748

Genes (19): ASH2L, BMF, CABP1, CACNA2D2, CASP10, CCNE2, CYTH3, DGAT2, IFITM1, IL27RA, IQSEC1, MAML2, MAPKAPK2, NLRP12, NOG, PSMD6, SHANK3, SRSF9, ZBED3
Column: bt-30-1-98-supple2.xlsx-GO_BP-Unnamed_1749

Genes (19): AIMP1, AREL1, CAMK1, CD34, CD36, COG7, CRLF1, CTDP1, CYTH2, DGAT1, DGKZ, DOT1L, KIF14, NAA38, RPL14, SART1, SLC9A7, TIFA, UTF1
Column: bt-30-1-98-supple2.xlsx-GO_BP-Unnamed_1750

Genes (18): AIP, AKAP6, ARHGAP25, CD4, CDC20, COA8, CYTH1, EFCAB7, EXO1, ITGB1BP1, OGT, PCGF5, RPS6KA5, SHANK3, STX8, TBX19, TRADD, TRIM5
Column: bt-30-1-98-supple2.xlsx-GO_BP-Unnamed_1751

Genes (18): ACVR1B, AKT1S1, ATG5, CDC25B, DUOXA1, ELOF1, GPR65, HACD1, ITGB1BP1, KIF14, MFHAS1, MYLK2, NKX6-2, PNPT1, REEP6, SHKBP1, SYDE1, ZNF830
Column: bt-30-1-98-supple2.xlsx-GO_BP-Unnamed_1752

Genes (17): AKAP5, CBFA2T2, CCNB3, CD14, GGTLC1, GPAA1, GPR37L1, JOSD1, MAP7, MOB1B, NSMAF, OXSR1, ROCK2, SLFN11, TRIM5, UBASH3B, ZC3H8
Column: bt-30-1-98-supple2.xlsx-GO_BP-Unnamed_1753

Genes (16): ADGRG1, CD19, CD2, CD36, CDC25A, CYP4F2, DOCK7, DSEL, MAPKAPK2, MYOM1, NCK2, NKD1, RHOXF2, SCARB2, TIMM29, TNFSF15
Column: bt-30-1-98-supple2.xlsx-GO_BP-Unnamed_1754

Genes (17): CARD11, CCS, CD14, FOXN1, ITGB1BP1, KCNG4, KNDC1, LARGE1, LIN52, LRSAM1, PKDCC, RIPK1, RPH3AL, SCARB1, SHANK3, SLC22A16, USP15
Column: bt-30-1-98-supple2.xlsx-GO_BP-Unnamed_1755

Genes (18): CASR, CCT6A, CDC27, DCLK3, DOCK7, DYRK3, GPR37L1, GPR55, HRK, KCNB2, KCNE2, LMO4, MAML2, NEK9, NEURL1, PMPCB, SCARB2, VAPB
Column: bt-30-1-98-supple2.xlsx-GO_BP-Unnamed_1756

Genes (17): CABLES1, CASP8AP2, CNOT12, CTDP1, DOCK7, DOT1L, FADD, GPR55, HMGN3, MAGED1, MTG1, S1PR2, STXBP5L, SYVN1, TEAD2, TMSB4Y, USP3
Column: bt-30-1-98-supple2.xlsx-GO_BP-Unnamed_1757

Genes (17): ACVR2B, CD19, CD22, CD38, CHMP7, DNAJA3, DYRK2, MAPKAPK5, NPEPPS, PLXNA4, S1PR2, SNAP23, TNFSF15, TSLP, TTBK1, UNK, VAPA
Column: bt-30-1-98-supple2.xlsx-GO_BP-Unnamed_1758

Genes (18): ACVR2B, AFAP1L2, ARHGEF2, BOC, CAV1, CD19, CDC34, DIXDC1, EFCAB7, KLF4, MEGF10, NAPG, NOLC1, POLR1C, PSKH2, USP6, VAMP3, VPS4B
Column: bt-30-1-98-supple2.xlsx-GO_BP-Unnamed_1759

Genes (18): CACNA2D4, CAV3, CUL4A, DRC2, GOSR1, KGD4, KLF4, LATS1, MACROH2A1, MAPKAPK5, MYADM, NAPA, NKX6-2, RBX1, SUPT3H, TRIP10, VAMP3, ZW10
Column: bt-30-1-98-supple2.xlsx-GO_BP-Unnamed_1760

Genes (18): BAG4, BCAR1, BOD1, BUB3, CADPS2, CCDC62, CD22, CDK10, CUL3, MAP3K13, PXYLP1, RCE1, RIOK3, SCRT2, TAOK2, TNFSF11, TRIP12, ZC3H8
Column: bt-30-1-98-supple2.xlsx-GO_BP-Unnamed_1761

Genes (17): BAG3, CAV1, CCNQ, CD40, DERL3, FOXN1, GLIS2, KCNE2, MADD, MRRF, PEX11B, RAB9A, RPL23, STC2, TAOK2, ZC3H8, ZNF804A
Column: bt-30-1-98-supple2.xlsx-GO_BP-Unnamed_1762

Genes (17): ACTN2, AURKB, CASP8AP2, CAV2, CCNE2, CUL2, GCNT3, KIF20B, MKNK1, MYLK3, MYOCD, NHERF1, NPFF, RAB3D, RPL23, SMARCA5, TEAD2
Column: bt-30-1-98-supple2.xlsx-GO_BP-Unnamed_1763

Genes (16): ADIPOQ, AFAP1L2, AIMP1, ARHGEF2, ATP5MF, CAV1, CD40LG, CREB3L3, CUL1, KL, LIN7A, NOLC1, RABEP1, SLIT2, TNFSF11, TP63
Column: bt-30-1-98-supple2.xlsx-GO_BP-Unnamed_1764

Genes (17): ACVR2A, CARTPT, CASK, CASR, CCK, DYNLL1, KLF7, NHERF1, PDCD5, PIWIL1, PLAA, PSRC1, PTTG1, SEC22B, SUPT3H, TADA2B, TBCK
Column: bt-30-1-98-supple2.xlsx-GO_BP-Unnamed_1765

Genes (17): ADIPOQ, CD4, CDK5R1, DGAT2, DPH7, ISG15, KL, KLF11, MYOCD, NRXN1, OGT, PLPP1, PRKRA, STRADA, SYNGR1, TNKS, VPS26A
Column: bt-30-1-98-supple2.xlsx-GO_BP-Unnamed_1766

Genes (17): ARHGAP18, CARD6, CCDC62, CCPG1, GOSR2, HGS, IRS2, KL, LIPG, MARS2, MPV17L2, NRXN1, PLPP3, PPM1F, SCGB3A1, STK16, SYNJ1
Column: bt-30-1-98-supple2.xlsx-GO_BP-Unnamed_1767

Genes (17): ACP4, ADTRP, ATP5IF1, B3GNT7, CAV2, CD27, CD58, CDC123, DLG5, FASTKD4, GLIS2, KDM2B, NHERF1, PKDCC, PREPL, SKAP1, SLC4A4
Column: bt-30-1-98-supple2.xlsx-GO_BP-Unnamed_1768

Genes (17): ABHD14B, ADIPOQ, ATP5IF1, CAV3, CHMP4C, CLEC6A, DNAH17, HINT2, HYAL2, KIF20B, MYADM, NAPRT, NHERF1, NOG, SMARCA5, SOCS5, SQSTM1
Column: bt-30-1-98-supple2.xlsx-GO_BP-Unnamed_1769

Genes (17): ADIPOQ, AKAP12, CAT, CD27, CLEC6A, CREB3L3, DGAT1, KLF4, MTMR2, NUMBL, PIWIL1, SYTL4, TMSB10, TNFSF11, UNC5C, ZNF496, ZNF516
Column: bt-30-1-98-supple2.xlsx-GO_BP-Unnamed_1770

Genes (17): ACVRL1, BEX2, CCNB1, CLEC6A, DCHS1, KCNK6, KDM4A, KLF4, PDLIM7, PIGM, PLAA, PLPP3, PSRC1, RAB36, RAX2, S1PR4, YTHDC1
Column: bt-30-1-98-supple2.xlsx-GO_BP-Unnamed_1771

Genes (15): ABCG1, CD27, CD28, CDK13, CHMP7, CHRD, GALR3, GSTO1, ITGB1BP1, OGT, RAPGEF2, TNFSF14, TRIM4, TRIP11, TRIP13
Column: bt-30-1-98-supple2.xlsx-GO_BP-Unnamed_1772

Genes (17): ACVRL1, AIM2, AP4M1, BCL10, CD80, GPR37L1, GPR65, GRAP2, MPV17L2, MS4A3, NUMB, NUP155, PGAP3, PHF5A, PUM1, RAB11A, RUNX3
Column: bt-30-1-98-supple2.xlsx-GO_BP-Unnamed_1773

Genes (17): ABHD14B, ADGRG1, ARHGAP29, ARHGEF2, B4GALT6, CAMK2N2, CD80, FADD, HAUS8, IRS2, LAMTOR3, MAP4K4, MBD2, NFKBID, RIMS2, SEC24C, ZC3H10
Column: bt-30-1-98-supple2.xlsx-GO_BP-Unnamed_1774

Genes (17): AIFM2, ARHGAP12, B4GALT5, CD74, CD86, CNOT8, GCC2, GPR55, HOMER3, HYAL2, RASSF9, RPUSD4, SKAP2, SOCS1, SYAP1, TNFRSF11A, ZNF496
Column: bt-30-1-98-supple2.xlsx-GO_BP-Unnamed_1775

Genes (17): CD59, CD80, CD86, CNOT8, DNAH11, EXOC3L4, FBH1, GSTO1, HOMER2, NFATC2IP, NOS1AP, PDE5A, RAX2, S1PR2, SYCE1, TRIM24, WASF1
Column: bt-30-1-98-supple2.xlsx-GO_BP-Unnamed_1776

Genes (17): ACVR2B, ATOH8, CD63, GALR3, H3C7, HDAC9, HOMER1, IL18R1, MAP4K4, NDST3, PAXBP1, TAOK2, TNKS, TP53INP1, TRADD, WDR73, ZW10
Column: bt-30-1-98-supple2.xlsx-GO_BP-Unnamed_1777

Genes (16): BUB3, CD83, CDYL, CLSTN3, GALR2, GBF1, GSTO1, H2BC11, IPO13, IRS2, LY86, MAEL, PHF5A, PICK1, RPL23, TOX2
Column: bt-30-1-98-supple2.xlsx-GO_BP-Unnamed_1778

Genes (17): ADIPOQ, CD247, CD34, EIF3A, H1-10, HDAC3, HDAC4, HOMER1, KLF4, MAP4K4, MYOCD, NUP93, PIK3R3, PPP1R14A, RPUSD4, TNFSF14, TNS4
Column: bt-30-1-98-supple2.xlsx-GO_BP-Unnamed_1779

Genes (17): AKAP6, CBL, COG7, EDEM1, EIF2AK3, HAND2, ITGA8, MAP4K4, NFATC2IP, NHERF1, OLFM2, PPT2, PROM1, RELT, TNFSF12, TOX, WASL
Column: bt-30-1-98-supple2.xlsx-GO_BP-Unnamed_1780

Genes (17): ADAM15, AKAP6, ATG4D, ATG5, ATOH8, CBLB, CCK, CD4, EIF2AK3, HOMER3, IKBKG, IST1, KIF3B, NREP, SLC22A13, TRAM2, WNT3A
Column: bt-30-1-98-supple2.xlsx-GO_BP-Unnamed_1781

Genes (17): ACTR8, ADAM9, AJUBA, CABP1, CUL7, DCLK1, GCM1, HAND2, HOMER2, HS6ST1, IKBKG, LDB1, NAV3, PEA15, PRDM6, RIMS2, ROCK2
Column: bt-30-1-98-supple2.xlsx-GO_BP-Unnamed_1782

Genes (17): APLN, ARHGEF6, ATCAY, CD28, CD36, CDK1, FCHSD1, HERPUD1, IFT70A, MAPK8IP1, MARCO, NMT2, SH3BP5, TNFRSF14, TOX2, TRIP4, YBX3
Column: bt-30-1-98-supple2.xlsx-GO_BP-Unnamed_1783

Genes (17): ATG5, ATP5IF1, CAMK1, CD36, HAND2, HYAL2, ITGA8, LGI1, PER2, RAB11A, RECQL5, SEC16B, SLC25A27, SLIT2, USP6NL, YBX3, ZEB2
Column: bt-30-1-98-supple2.xlsx-GO_BP-Unnamed_1784

Genes (17): AKAP7, AURKB, CCKBR, CD28, CD74, FADD, IKBKG, LGALS12, LHX2, MYLK2, PSMF1, RECQL4, ROCK2, SCARB1, TESPA1, TNK1, TRPA1
Column: bt-30-1-98-supple2.xlsx-GO_BP-Unnamed_1785

Genes (17): AKAP6, BARX2, CBX4, CPNE6, GCM1, KRIT1, LIMD1, MAGED1, MAPK8IP1, PIGS, PLEKHM1, RAB11FIP3, RIPK1, RPH3AL, TMEM88, TNFRSF18, TP53INP1
Column: bt-30-1-98-supple2.xlsx-GO_BP-Unnamed_1786

Genes (15): ACTN3, ADAM9, ADAMTS3, API5, CD36, GPRASP1, MAGI2, MUC16, MYOCD, NKD2, ROCK2, STXBP5L, TNFRSF11A, VAPA, YBX3
Column: bt-30-1-98-supple2.xlsx-GO_BP-Unnamed_1787

Genes (17): ACP4, CACNA1G, CAMK1, CD38, CD80, FIG4, IFT140, LITAF, LMO4, MAGED1, MAPK8IP1, NOLC1, PSMF1, SCIN, TAF1C, TNFRSF10D, TNFRSF14
Column: bt-30-1-98-supple2.xlsx-GO_BP-Unnamed_1788

Genes (15): ADIPOQ, BARX2, BCL10, CD36, GDF15, HELZ2, NPEPPS, ORMDL1, RAB11B, RIPK2, TAF1B, TCAF1, TNFRSF10B, TSLP, WASHC5
Column: bt-30-1-98-supple2.xlsx-GO_BP-Unnamed_1789

Genes (17): ADAMTS1, AKAP5, CCNH, CD38, ORMDL3, PHOX2B, PLAA, RBM19, RIOK3, SCRT2, SLC45A3, SNPH, TMEM129, TMEM59, TNFRSF10A, VPS4B, ZFHX2
Column: bt-30-1-98-supple2.xlsx-GO_BP-Unnamed_1790

Genes (16): BAG5, BAIAP3, CD27, CD86, CDC20, EEF1E1, FGF18, GOSR1, HIP1R, LMO4, MAGED1, PIAS1, STRADA, TNFRSF18, VPS4B, ZFYVE16
Column: bt-30-1-98-supple2.xlsx-GO_BP-Unnamed_1791

Genes (15): AP3D1, BAG4, CD101, CHST2, CRB3, EIF4A3, FGF16, HELZ2, LITAF, MACROH2A1, PKD2L1, RNF10, THOC5, TNFRSF11A, YARS1
Column: bt-30-1-98-supple2.xlsx-GO_BP-Unnamed_1792

Genes (17): ACVRL1, ATG13, BAG2, BAG3, BBIP1, CAV1, CCNE1, CEP41, GDF15, IQGAP1, IQSEC1, MADD, NRG2, QKI, TICRR, TNFRSF10B, ZFHX2
Column: bt-30-1-98-supple2.xlsx-GO_BP-Unnamed_1793

Genes (17): CASK, CAV1, CD28, CLOCK, EEF1E1, GDF3, GMFG, ITM2B, MAPKAPK5, MCFD2, MFHAS1, MFN2, NRP2, PLCZ1, RAB3D, TM9SF4, TNFRSF10A
Column: bt-30-1-98-supple2.xlsx-GO_BP-Unnamed_1794

Genes (17): BABAM2, BAG5, BMF, CD40, DYRK4, FATE1, GSTO1, MACROH2A1, NR1D1, NR1H4, NRP1, PIAS1, PRKRA, STK16, SYAP1, TBC1D5, TIMM50
Column: bt-30-1-98-supple2.xlsx-GO_BP-Unnamed_1795

Genes (17): ACTN2, BAG4, CD40LG, CD80, CD84, CLOCK, EIF2AK3, FGFBP1, GDF3, ITGB1BP1, KIF20B, RIMS3, RUNX2, SPAG9, THOC5, TP63, TRPA1
Column: bt-30-1-98-supple2.xlsx-GO_BP-Unnamed_1796

Genes (15): AKAP12, ALKBH1, ATP6V0E1, CASK, CD40, CD86, COPB2, ITM2A, MAD2L1BP, NRG2, PSTPIP2, SNX17, TNFSF11, TRIM24, UNC5C
Column: bt-30-1-98-supple2.xlsx-GO_BP-Unnamed_1797

Genes (16): AKR1C3, CCK, CCNK, CD40LG, CD44, DHX38, ENTPD5, HAND2, KLF7, NTN1, PREPL, PSTPIP1, RHOT2, SRSF11, STK16, WTAP
Column: bt-30-1-98-supple2.xlsx-GO_BP-Unnamed_1798

Genes (15): ACTL6A, CARTPT, CD44, CDK5R1, CDKL1, GDF3, KCNB2, KIF20B, NCOA1, NCOR1, NFS1, PCYT1B, RUNX1, SPCS2, TP53INP1
Column: bt-30-1-98-supple2.xlsx-GO_BP-Unnamed_1799

Genes (16): AKAP4, ARHGEF10, CARTPT, CD40, CD40LG, CDK13, CHST3, DYNLL1, FGF18, HAP1, MAP4K4, MCU, RUNX2, TOMM20, TRAF4, TRIP11
Column: bt-30-1-98-supple2.xlsx-GO_BP-Unnamed_1800

Genes (16): CARTPT, CCKAR, CD40LG, EIF4E2, F2RL3, FGF17, HAND2, IKBKE, IRS2, MDC1, NCOR1, NUP58, RFXANK, SLC7A7, TNFSF11, VAMP3
Column: bt-30-1-98-supple2.xlsx-GO_BP-Unnamed_1801

Genes (16): AKAP12, ATG5, CBL, CD34, CD47, CD63, CEP135, FGF16, LACRT, LDB1, RGP1, SLC25A12, SLC7A6, TAOK2, TP63, TRAF4
Column: bt-30-1-98-supple2.xlsx-GO_BP-Unnamed_1802

Genes (16): AKAP6, ARHGEF7, BECN1, BRSK2, CD44, FAM53B, GAB2, IQGAP1, LYRM7, MARF1, NCOR1, ROCK2, RPL23, RUVBL1, SKAP1, TCL1B
Column: bt-30-1-98-supple2.xlsx-GO_BP-Unnamed_1803

Genes (16): ABCG1, C2CD5, CARTPT, CCRL2, COX19, CROCC, ISG15, KLF7, NRP1, NUP93, PEA15, PIGL, ROCK2, RUNX3, SPHK1, TBCK
Column: bt-30-1-98-supple2.xlsx-GO_BP-Unnamed_1804

Genes (16): ASH2L, ATP6V1E2, CD36, FNIP1, HYAL2, NCOA1, NCOR1, PIGB, PUM1, RAB33A, RAPGEF2, RUNX1, SGPL1, SNCAIP, SYNGAP1, TOMM70
Column: bt-30-1-98-supple2.xlsx-GO_BP-Unnamed_1805

Paper: PMC8724844 (part 137 of 138)
